Paper: PMC11497058
Gene lists read by software from the paper's tables and supplementary files (Rummagene). Names were converted to human gene symbols, whatever the organism studied; row order is not kept.

Column: ADVS-11-2403058-s002.xlsx-Supplementary_Table_1-Gene_names
Genes (988): AACS, AAMP, AARS2, AASDHPPT, ABCD3, ABCE1, ABCF1, ABHD10, ACAA2, ACACA, ACADVL, ACBD3, ACBD6, ACLY, ACO1, ACO2, ACOT9, ACP2, ACSL3, ACTR1A, ACTR2, ACYP1, ADD1, ADI1, ADRM1, AFDN, AGRN, AHCY, AHNAK, AIDA, AIFM1, AK1, AKAP12, AKAP8L, AKR1B1, AKR7A2, ALAD, ALDH18A1, ALDH4A1, ALDH5A1, ALDH7A1, ALDH9A1, ALDOA, ALDOC, ALG1, ALYREF, ANAPC5, ANK2, ANKLE2, ANXA1, ANXA2, ANXA3, ANXA6, AP2A1, AP3B1, APEH, API5, APPL1, ARFGAP2, ARFGEF1, ARHGDIA, ARIH1, ARL2BP, ARL3, ARPC2, ASCC2, ASH2L, ASNS, ATAD3B, ATF7IP, ATP13A1, ATP1A1, ATP2B1, ATP5F1B, ATP5F1C, ATP5MK, ATP6V1A, ATPAF1, ATXN10, AUP1, BAG3, BAIAP2L1, BCAS2, BCCIP, BCLAF1, BIRC6, BLMH, BLVRB, BMS1, BPNT1, BRI3BP, BRIX1, BUB1B, BUB3, BYSL, BZW1, C1orf50, C3orf38, C5orf22, CACYBP, CAD, CALD1, CALR, CAND1, CANX, CAP1, CAPZB, CARHSP1, CARS1, CBFB, CBR1, CBX1, CBX3, CBX5, CCAR2, CCDC12, CCDC50, CCNH, CCT2, CCT3, CCT6A, CCT8, CD109, CD276, CD2AP, CD47, CDC123, CDC42, CDC5L, CDK1, CDK4, CDK5RAP3, CDS2, CELF1, CENPV, CERT1, CFAP20, CFDP1, CHAMP1, CHCHD3, CHD4, CHERP, CHMP1A, CHMP4A, CHORDC1, CIAO1, CKAP4, CKB, CKMT1A, CLIC4, CLTC, CLTCL1, CMPK1, CMTR1, CNDP2, CNOT2, CNP, COPB1, COPB2, COPG1, CORO1C, CORO7, COX17, COX5A, COXFA4, CPNE3, CPOX, CPSF6, CRK, CRLF3, CRYZ, CS, CSDE1, CSE1L, CSTF3, CTNNBL1, CTNND1, CTSD, CUL1, CUL4A, CUL4B, CUTA, CYB5R1, CYB5R3, CYCS, CYFIP1, CYP51A1, DARS1, DARS2, DBN1, DBNL, DCPS, DCTN2, DDAH1, DDAH2, DDOST, DDX1, DDX18, DDX21, DDX23, DDX24, DDX27, DDX46, DDX47, DDX5, DHCR24, DHPS, DHRS7, DHX15, DHX29, DHX57, DHX9, DIAPH1, DKC1, DLAT, DLD, DNAAF10, DNAJA1, DNAJB1, DNAJC11, DNAJC2, DNAJC21, DNAJC8, DNASE2, DNM1L, DNM2, DNMT1, DNPEP, DPM1, DPP3, DPYSL3, DR1, DRG2, DSP, DYNC1H1, DYNC1LI1, DYNLL1, DYNLT1, ECHS1, ECI1, ECPAS, EDC3, EDC4, EEA1, EEF1A1, EEF1B2, EEF1D, EEF1E1, EEF1G, EEF2, EFTUD2, EIF2B3, EIF2S2, EIF3D, EIF3F, EIF3L, EIF3M, EIF4A1, EIF4A3, EIF4E, EIF4G1, EIF4G2, EIF4G3, EIF5, EIF5B, ELAC2, ELP1, ELP2, EMC1, EMC2, EMC8, EML4, ENAH, ENSA, EPB41L2, EPPK1, EPRS1, ERLIN1, ERO1A, ERP29, ERP44, ESD, ESYT1, ETF1, EXOSC6, EXOSC7, F11R, FAH, FAM120A, FAM91A1, FANCI, FASN, FASTKD2, FASTKD4, FAT3, FBH1, FBL, FBXO44, FDX1, FDXR, FEN1, FERMT2, FH, FIBP, FKBP2, FKBP4, FKBP9, FLAD1, FLII, FLNA, FLNB, FLNC, FLOT1, FMR1, FN1, FRG1, FSCN1, FTH1, FUBP1, FUS, FXR2, G6PD, GAK, GALNT2, GANAB, GART, GATAD2A, GBA1, GBE1, GBF1, GCA, GCLC, GCN1, GEMIN5, GET3, GFM1, GGT7, GIGYF2, GINS4, GLDC, GLYR1, GNA13, GNAS, GNL1, GNL2, GNL3, GNPNAT1, GOLGA2, GOLPH3, GOT2, GPI, GPKOW, GPS1, GRB2, GRPEL1, GSK3A, GSS, GSTK1, GSTO1, GSTP1, GTF2E2, GTF2I, GTF3C1, GTF3C3, GTF3C5, GTPBP1, H3-3A, H3C1, H3C15, HACD3, HADH, HAGH, HARS1, HAUS5, HAX1, HCFC1, HDAC1, HDLBP, HEATR1, HEATR3, HEBP1, HELLS, HEXA, HGH1, HIGD1A, HK2, HM13, HMG20A, HMGB2, HNRNPA0, HNRNPA1, HNRNPAB, HNRNPF, HNRNPK, HNRNPL, HNRNPM, HNRNPU, HS2ST1, HSD17B10, HSD17B4, HSP90AA1, HSP90B1, HSPA4L, HSPB1, HSPBP1, HSPH1, HTRA2, HTT, HUWE1, IARS1, IARS2, IDH1, IDH3A, IDH3B, IGF2R, IK, ILF3, ILKAP, IMP4, IMPA2, INTS10, IPO11, IPO4, IPO5, IPO9, IQGAP1, IRF2BP1, ISOC1, JMJD6, KARS1, KDM1A, KDM3B, KIF11, KIF5B, KIFBP, KPNA1, KPNB1, KRT18, KTN1, LAMA5, LARP1, LARP4, LARS1, LDHB, LETM1, LIN28B, LMNA, LMNB1, LNPEP, LPCAT1, LPP, LRPAP1, LRPPRC, LRRC41, LRRC47, LUC7L, LUC7L2, LUC7L3, LYAR, MAGED1, MANF, MAP1B, MAP1S, MAP2K4, MAP4, MAPRE1, MBOAT7, MCAT, MCFD2, MCM3, MCM4, MCM6, MCMBP, MDC1, MDH2, METAP1, METTL13, MGMT, MIEN1, MKI67, MMS19, MOGS, MORF4L1, MOV10, MRE11, MRPL12, MRPL19, MRPL23, MRPL37, MRPL38, MRPS11, MRPS21, MRPS22, MRPS27, MRPS31, MRPS7, MRPS9, MSH2, MSH6, MTDH, MTHFD1, MTREX, MYBBP1A, MYG1, MYH10, MYH9, MYOF, NAA15, NAA50, NAMPT, NAP1L1, NAP1L4, NARS1, NASP, NAT10, NCAPD2, NCAPG, NCAPG2, NCAPH, NCKAP1, NCSTN, NDC1, NDRG3, NDUFA5, NDUFB9, NDUFS3, NDUFS7, NELFA, NELFB, NKRF, NLN, NMT1, NOC2L, NONO, NOP2, NOP58, NOP9, NPC2, NPEPPS, NPLOC4, NRDC, NSFL1C, NUBPL, NUCB2, NUDT2, NUDT21, NUDT5, NUMA1, NUP133, NUP155, NUP160, NUP205, NUP210, NUP37, NUP50, NUP93, NUP98, NXF1, NXN, OARD1, OAS3, OCIAD1, OGA, OSBPL3, OSBPL9, OSGEP, OTUB1, OTUD5, OTULIN, OXNAD1, P4HA2, P4HB, PA2G4, PACSIN3, PAFAH1B3, PAICS, PAIP1, PAIP2, PAK2, PAPSS2, PARK7, PARN, PARP1, PAWR, PBK, PBRM1, PCBP2, PCM1, PCMT1, PDE12, PDIA3, PDIA4, PDS5A, PDS5B, PEBP1, PEF1, PELO, PELP1, PEX14, PGAM5, PGD, PGK1, PGM1, PGP, PGRMC1, PHB1, PHB2, PHF3, PHF6, PI4KA, PIGU, PITRM1, PKM, PKP3, PLEC, PLS3, PMPCA, PMPCB, PNP, PNPO, POF1B, POGZ, POLA1, POLD2, POLE2, POLR2D, POLR2G, POLR2H, POLR3A, PPAT, PPP1R12A, PPP2R5D, PPP3R1, PPP4R3A, PRDX1, PRDX2, PRDX3, PRIM1, PRIM2, PRKAA1, PRKAA2, PRKAG1, PRKAR2A, PRKCSH, PRKDC, PRMT1, PRMT3, PRMT5, PRP4K, PRPF3, PRPF31, PRPF40A, PRPF6, PRPF8, PRPSAP1, PSAP, PSIP1, PSMA1, PSMA2, PSMA7, PSMB5, PSMC2, PSMC3, PSMC4, PSMC6, PSMD13, PSMD2, PSMD3, PSMD4, PSMD8, PSME1, PSME2, PSMG1, PSPC1, PTBP1, PTBP3, PTGES3, PTGFRN, PUM1, PUS7, PYCR1, PYCR2, PYGL, PYM1, RAB14, RAB2A, RAB35, RAB3GAP2, RACGAP1, RAD18, RAD23B, RAD50, RAD51C, RALY, RANBP9, RANGAP1, RAP1GDS1, RARS1, RBM14, RBM15, RBM25, RBM3, RBM47, RBMX, RBPJ, RCC1, RCC2, RCOR1, RDH13, RECQL, REEP5, RFC3, RFC5, RHOT2, RNH1, RNPEP, RPA2, RPL10A, RPL11, RPL12, RPL13, RPL15, RPL22, RPL28, RPL6, RPL7, RPL7A, RPL8, RPN1, RPN2, RPP30, RPRD1B, RPS11, RPS15, RPS17, RPS21, RPS23, RPS24, RPS27A, RPS6KA3, RPS7, RPSA, RRM1, RRP12, RRP1B, RTCB, RTRAF, RUVBL1, SAAL1, SACS, SAE1, SAMHD1, SAMM50, SART1, SART3, SBDS, SCAF11, SCFD1, SCML2, SCP2, SDC4, SDHA, SEC13, SEC16A, SEC24C, SEC31A, SEC61A1, SEH1L, SERPINH1, SF3A1, SF3B1, SF3B2, SF3B3, SFPQ, SGTA, SH3GLB2, SHMT2, SIN3A, SIRT2, SKIC3, SKP1, SLC16A1, SLC1A5, SLC25A10, SLC25A11, SLC25A24, SLC25A3, SLC27A3, SLC41A3, SLC75A1, SLIRP, SLK, SLU7, SMARCA5, SMARCC1, SMARCC2, SMARCD2, SMC1A, SMC2, SMC4, SMCHD1, SMG5, SMG9, SMPD4, SMS, SND1, SNRNP200, SNRPA, SNX1, SNX12, SNX2, SNX27, SNX3, SNX9, SON, SPAG9, SPC24, SPCS2, SPTBN1, SRP54, SRP68, SRP72, SRPRA, SRRM2, SRSF5, SSR3, SSR4, SSRP1, STAG2, STAMBP, STAT1, STIP1, STK38, STOML2, STRAP, STRN, STX16, SUB1, SULT1A1, SUPT16H, SUPT6H, SYNE2, SYNGR1, SYNGR2, TAB1, TAGLN2, TARDBP, TARS1, TARS2, TBC1D13, TBCD, TBCE, TBL3, TCEA1, TCERG1, TCF25, TCOF1, TCP1, TECR, TELO2, TES, TFG, TFIP11, THEM6, THOC2, THRAP3, THUMPD1, TIMM10, TIMM9, TJP1, TKFC, TLE3, TMA16, TMED5, TMEM192, TMEM201, TMEM245, TMPO, TMX1, TMX2, TNPO1, TNPO3, TOMM70, TOP2A, TOR1AIP1, TPD52, TPD52L2, TPP1, TPP2, TPR, TRA2B, TRIM28, TRIM33, TRIP12, TRIP6, TRMT10C, TRMT1L, TSPAN6, TTI1, TTLL12, TUBB2A, TUBGCP3, TUBGCP4, TWF2, TXNDC9, TXNRD1, TXNRD2, U2AF1, UAP1, UBA1, UBA2, UBA3, UBA6, UBE2C, UBE2I, UBE2K, UBE2L3, UBE2M, UBE2N, UBE2Z, UBE4A, UBE4B, UBL4A, UBR4, UBTF, UCHL1, UFD1, UFM1, UGGT1, UGP2, UMPS, UNC119B, UNC45A, UNG, UPF1, UQCC1, UQCRB, URB2, USP14, USP15, USP24, USP39, USP48, USP5, USP7, USP9X, UTP15, UTP4, UTRN, VAMP8, VARS1, VAT1, VCAN, VCL, VCP, VDAC3, VIM, VKORC1, VPS26A, VPS33A, VPS4B, VTI1B, WAPL, WARS1, WBP2, WDR11, WDR36, WDR47, WDR77, XPNPEP1, XPO1, XPO4, XPOT, XRCC1, XRCC5, XRCC6, XRN2, YARS1, YTHDC2, YWHAE, ZC3H14, ZC3H15, ZC3HAV1, ZFPL1, ZFR, ZNF428, ZNF622, ZNF787

Column: ADVS-11-2403058-s002.xlsx-Supplementary_Table_2-Name
Genes (17): BZW1, CBX1, CRLS1, DNAJC11, GRB2, GTPBP1, HLA-B, HLF, MECOM, MYH10, NTRK1, P4HA2, PRIM2, PSAP, RPL13, SPC24, TBC1D13

Column: ADVS-11-2403058-s002.xlsx-Supplementary_Table_3-Primer_name
Genes (23): BECN1, BZW1, CBX1, COX5A, CYC1, DNAJC11, DNM1L, GRB2, GTPBP1, HLA-B, HLF, HSPA9, HSPD1, MECOM, MYH10, P4HA2, PRIM2, PSAP, RPL13, SPC24, SQSTM1, TBC1D13, YME1L1
